Gene lists read by software from the paper's tables and supplementary files (Rummagene). Names were converted to human gene symbols, whatever the organism studied; row order is not kept.

Genes (6): BRAF MAPK1 SGK1 SCNN1B PTPN11 COMT
Column: main.nxml-Table_3-Gene

Genes (16): PIK3CA SCNN1G MAOA SGK1 PDGFRB DBH COMT MAPK1 BRAF MAOB PTPN11 SCNN1A HRAS SCNN1B JAK2 KIT
Column: mmc4.docx-2-Proteins

Paper: PMC11617927
